Gene lists read by software from the paper's tables and supplementary files (Rummagene). Names were converted to human gene symbols, whatever the organism studied; row order is not kept.

Genes (15): RPS21, RPS26, PSMD1, RPS5, RPS16, RPS23, RPS20, RPS15, RPS24, RPS17, RPS13, RPS25, RPS18, RPS27, RPS19
Column: srep35235.nxml--Subject; srep35235.nxml--Subjects
Caption: frequency are shown in Fig. 5. Demographic characteristics of these subjects are shown in **Table 4**  Demographic characteristics of subjectsRightS1S2S3S4S5S6S7S8S9S10S11S12S13S14S15S16S17S18S19S20S21S22S23S24S25S26S27

Paper: PMC5059668
